Paper: PMC9381281
Source: Rummagene, which extracts columns of genes from supplementary tables. Genes are given as human symbols even where the study used another organism, and not in the table's order.

Column: DM2022-3780391.nxml--Gene
Caption: of KIRC patients. The importance values of genes in the cRF are shown in **Table 1**  The selected hub differentially expressed EMT-related genes (DEEGs) by importance valuesKCNN4DKK1DLX4SPDEFIL6RPL22L1
Genes (6): DKK1, DLX4, IL6, KCNN4, RPL22L1, SPDEF
